Paper: PMC6946813 (part 2 of 2)
Gene lists read by software from the paper's tables and supplementary files (Rummagene). Names were converted to human gene symbols, whatever the organism studied; row order is not kept.

Column: 41467_2019_13842_MOESM4_ESM.xlsx-Sheet1-Unnamed_14
Caption: and identify representative cellular models of C1 (Supplementary Fig. 4a). The results revealed that Colo3**2**  Supplementary Data 2
Genes (432): ABCB1, ACO2, ACTA2, ACTB, ACTR2, ADPRS, AHCY, AIFM1, AK2, ALDH18A1, ALDH1L1, ALDOA, ALDOC, ALYREF, AMZ1, ANP32A, ANP32E, ANXA2, APCS, APEX1, APOA1, ARF1, ARG2, ARGLU1, ATP1A1, ATP2A2, ATP2B1, ATP5F1A, ATP5F1B, ATP5F1C, ATP5F1D, ATP5PB, ATP5PD, ATP5PO, AZGP1, BCAP31, BCLAF1, BLMH, BSG, BUB3, C18orf63, C1QBP, CADM1, CANX, CAP1, CAPZA1, CAT, CCT3, CCT5, CCT6A, CCT7, CCT8, CDC37, CDK1, CDSN, CFL1, CHCHD3, CLINT1, CLTC, COL1A1, COL1A2, COX5A, CPA4, CS, CSF1R, CYB5B, CYB5R3, DARS1, DDOST, DDR1, DDX17, DDX21, DDX39B, DDX3X, DDX3Y, DDX46, DDX5, DHX15, DHX9, DLD, DLST, DPM3, EDF1, EEF1A1, EEF1D, EEF1G, EEF2, EIF3J, EIF4A1, EIF4B, EIF5A, EIF6, ELAVL1, EMD, ENO1, EPB41, EPB41L2, ETFA, ETFB, EWSR1, FABP5, FASN, FAU, FEN1, FGG, FKBP1A, FKBP4, FLNA, FLOT1, FUBP1, FUS, GAPDH, GAPDHS, GDI2, GFAP, GGCT, GNB1, GPI, GSTM2, H1-1, H1-10, H1-2, H1-3, H1-5, H2AC1, H2AC4, H2AZ2, H2BC1, H2BC3, H3-4, H4C1, HACD3, HADHA, HCK, HDGF, HMGA1, HMGN5, HNRNPA0, HNRNPA1, HNRNPA1L2, HNRNPA2B1, HNRNPA3, HNRNPAB, HNRNPC, HNRNPCL3, HNRNPDL, HNRNPF, HNRNPH1, HNRNPH3, HNRNPK, HNRNPL, HNRNPM, HNRNPR, HNRNPU, HPX, HSD17B10, HSP90AA1, HSP90AB1, HSP90B1, HSPA1A, HSPA1L, HSPA2, HSPA5, HSPA8, HSPA9, HSPB1, HSPD1, HSPE1, HYOU1, IFIT3, IGFBP3, IGLL5, ILF2, ILF3, INA, ITCH, ITGA2, ITGAD, ITGB1, JCHAIN, KARS1, KBTBD3, KHDRBS1, KHSRP, KPLCE, KPNB1, LBR, LDHA, LDHB, LIMK2, LMNA, LMNB1, LRPPRC, LTF, LUC7L2, LUC7L3, LYZ, MAP3K11, MARCKS, MATR3, MCM4, MDH1, MDH2, MS4A1, MT-CO2, MT-CO3, MTDH, MTHFD1, MYH10, MYH9, NCCRP1, NME1, NONO, NOP2, NPM1, NUCLEOLIN, NUDT21, NUP210, P4HB, PA2G4, PABPN1, PARK7, PBRM1, PCBP1, PCBP2, PCNA, PDE11A, PDHB, PDIA3, PDIA6, PEBP1, PFN1, PGAM1, PGAM5, PGK1, PGRMC2, PHB1, PHB2, PHGDH, PIP, PKM, PMS2, POF1B, PPARD, PPBP, PPIA, PPIB, PRDX1, PRDX2, PRDX6, PRKDC, PRPF19, PRPH, PRSS3, PSMA3, PSMA5, PSMA6, PSMB5, PSMB6, PTBP1, PTPRH, PUF60, RAB10, RAB1A, RAB7A, RABEP2, RACK1, RAD1, RAN, RANBP1, RAP1A, RAP2A, RBBP4, RBM39, RBM8A, RBMX, RCN2, RGN, RPL11, RPL12, RPL13, RPL14, RPL18, RPL19, RPL23, RPL23A, RPL24, RPL26L1, RPL27, RPL27A, RPL28, RPL29, RPL3, RPL31, RPL34, RPL35A, RPL4, RPL6, RPL7, RPL7A, RPL8, RPL9, RPLP0, RPLP1, RPLP2, RPN1, RPN2, RPS14, RPS15A, RPS16, RPS18, RPS19, RPS20, RPS21, RPS24, RPS25, RPS28, RPS29, RPS3, RPS3A, RPS4X, RPS6, RPS7, RPS8, RPS9, RPSA, RRAGA, RRAGC, RSL1D1, RSRC2, RUVBL1, S100A11, S100A14, SCGB1D2, SELENBP1, SERBP1, SERPINA3, SERPINC1, SETSIP, SF3B1, SF3B2, SFPQ, SHMT2, SLC16A1, SLC25A1, SLC25A3, SLC25A5, SLC25A6, SLC3A2, SLC7A5, SMC3, SMU1, SNRNP200, SNRNP27, SNRPA, SNRPB, SNRPD2, SNRPD3, SNRPE, SNRPF, SOD1, SRBD1, SRP72, SRPRB, SRRM1, SRSF1, SRSF2, SRSF3, SRSF4, SRSF5, SRSF7, SSB, SSBP1, SSR4, STMN1, SURF4, SYNCRIP, TADA2B, TAGLN2, TALDO1, TARDBP, TBR1, TCP1, TF, TFAP2D, THRAP3, TIMM50, TKT, TMPO, TOMM22, TOMM34, TOMM40, TOR3A, TPI1, TPM1, TPM4, TRA2B, TRIM28, TSPYL2, TUBA1A, TUBA1B, TUBB, TUBB1, TUBB2A, TUBB3, TUFM, TXN, UBA1, UBA52, UBAP2L, UBE2V1, UCHL1, UQCRB, UQCRC2, UQCRFS1, VAPA, VAPB, VCP, VDAC1, VDAC2, VIM, WDR77, XRCC5, YBX1, YBX3, YWHAB, YWHAE, YWHAH, YWHAQ, YWHAZ, ZG16B, ZMYM3

Column: 41467_2019_13842_MOESM4_ESM.xlsx-Sheet1-Unnamed_19
Caption: and identify representative cellular models of C1 (Supplementary Fig. 4a). The results revealed that Colo3**2**  Supplementary Data 2
Genes (667): AARS1, ABCF1, ACIN1, ACR, ACTA2, ACTB, ACTL6A, ADAR, ADD1, AHCY, AIFM1, ALDH18A1, ALDH1A1, ALDH1B1, ALDH1L1, ALDH2, ALDOA, ALDOC, ALK, ALYREF, ANKRD11, ANP32A, ANP32E, ANXA2, APEX1, ARGLU1, ARHGDIA, ARID1A, ASPH, ATAD3A, ATP1A1, ATP2A1, ATP2A2, ATP5F1A, ATP5F1B, ATP5F1C, ATP5F1D, BCAS2, BCL9, BCLAF1, BLMH, BMS1, BOP1, BRIX1, BSG, BUB3, C18orf63, C1QBP, C4A, C9, CAND1, CANX, CAPRIN1, CAPZA1, CAT, CBX3, CBX8, CCDC59, CCT3, CCT4, CCT6A, CCT7, CCT8, CDC5L, CDC73, CDK11A, CDX2, CEBPZ, CEP170, CEP250, CEP97, CFL1, CHCHD3, CHD3, CHD4, CHERP, CKAP4, CLTC, COPG1, CORO1C, COX4I1, CPSF1, CPSF6, CSDE1, CSF1R, CSTF3, CTCF, CTNND2, DARS1, DAZAP1, DBN1, DDOST, DDR1, DDX1, DDX17, DDX18, DDX21, DDX23, DDX24, DDX27, DDX39A, DDX39B, DDX3X, DDX3Y, DDX46, DDX5, DDX50, DDX54, DHX15, DHX30, DHX9, DIDO1, DKC1, DLD, DLST, DNAJA2, DNAJC13, DNAJC2, EBNA1BP2, EEF1A1, EEF1B2, EEF1G, EEF2, EFTUD2, EHMT1, EIF2AK2, EIF2S2, EIF3B, EIF3H, EIF3I, EIF4A1, EIF4A3, EIF4B, EIF4G1, EIF5A, EIF5B, EIF6, ELAVL1, EMD, ENO1, EPB41, EPB41L2, EPRS1, ERH, ETFA, EWSR1, EXOSC10, EXOSC8, EXOSC9, EZR, FAM120A, FASN, FAU, FBL, FHL1, FIP1L1, FKBP4, FLNA, FLOT1, FMR1, FNBP4, FTSJ3, FUBP1, FUS, FXR1, G3BP2, GAPDH, GAPDHS, GAR1, GATAD2A, GEMIN5, GFAP, GLO1, GMPS, GNB1, GNL3, GPI, GRSF1, GTF3C1, GTPBP4, H1-0, H1-1, H1-10, H1-2, H1-5, H2AC1, H2AC21, H2AC4, H2AZ2, H2BC1, H2BC3, H3-4, H4C1, HACD3, HADH, HADHA, HADHB, HCFC1, HCK, HDAC1, HDGF, HDLBP, HLA-A, HNRNPA0, HNRNPA1, HNRNPA1L2, HNRNPA2B1, HNRNPA3, HNRNPAB, HNRNPC, HNRNPCL3, HNRNPD, HNRNPDL, HNRNPF, HNRNPH1, HNRNPH2, HNRNPH3, HNRNPK, HNRNPL, HNRNPLL, HNRNPM, HNRNPR, HNRNPU, HNRNPUL2, HSD17B10, HSP90AA1, HSP90AB1, HSP90B1, HSPA1A, HSPA1L, HSPA2, HSPA5, HSPA8, HSPA9, HSPB1, HSPD1, HSPE1, HSPH1, HYOU1, IGF2BP1, IGF2BP2, IGF2BP3, IK, ILF2, ILF3, IMMT, INA, IPO5, ITPR2, ITPR3, JCHAIN, KHDRBS1, KHSRP, KIF21A, KNOP1, KPNA2, LARP1, LDHA, LDHB, LIMK2, LMNB1, LRPPRC, LSM3, LTB4R2, LTF, LUC7L, LUC7L2, LUC7L3, LYAR, LYZ, LZTR1, MACROH2A1, MAD1L1, MAD2L1, MAK16, MAP4, MARCKS, MATR3, MDH1, MDH2, MED1, MED14, MED15, MED17, MED24, MED4, MOV10, MRPL11, MRPS22, MRPS27, MRPS31, MRPS9, MRTO4, MSH6, MT-CO2, MT-CO3, MTA2, MTDH, MTREX, MYBBP1A, MYEF2, MYH10, MYH11, MYH9, MYL6B, MYO1C, MYO1D, NAT10, NCBP1, NCBP2, NIFK, NME1, NOC2L, NOLC1, NONO, NOP2, NOP56, NOP58, NOTO, NPM1, NSD2, NUCLEOLIN, NUDT21, NUMA1, NUP210, OR5K1, OSBPL8, P4HB, PA2G4, PABPC1, PABPC4, PABPC4L, PABPN1, PARP1, PATJ, PAXBP1, PCBP1, PCBP2, PCNA, PCNT, PDE11A, PDHB, PDIA3, PDIA6, PFDN2, PFKP, PFN1, PGAM1, PGAM5, PGK1, PHB1, PHB2, PHF6, PHGDH, PHRF1, PIP, PKM, PKP2, PKP4, PMPCB, PMS2, PNN, POGZ, POLDIP3, POLR1C, POLR2A, POLR2B, POLR2E, POLR2H, POP1, PPBP, PPIA, PPIAL4A, PPIB, PPP1CC, PPP2R1A, PRDX1, PRDX2, PRDX5, PRKAR1A, PRKDC, PRMT1, PRP4K, PRPF19, PRPF3, PRPF31, PRPF4, PRPF40A, PRPF6, PRPF8, PRRC2A, PRRC2C, PRSS3, PSIP1, PSPC1, PTBP1, PTCD3, PTGES3, PTPN1, PTPRH, PUF60, PUM3, PYGO2, RAB10, RAB1A, RAB7A, RACK1, RAD1, RALY, RAN, RANBP1, RANBP2, RAP1A, RBBP4, RBBP6, RBM10, RBM14, RBM15, RBM17, RBM25, RBM28, RBM34, RBM39, RBM4B, RBM8A, RBMX, RBMX2, RCC2, RNPS1, RPA1, RPF2, RPL10, RPL10A, RPL11, RPL12, RPL13, RPL13A, RPL14, RPL15, RPL17, RPL18, RPL18A, RPL19, RPL21, RPL22, RPL23, RPL23A, RPL24, RPL26, RPL26L1, RPL27, RPL27A, RPL28, RPL29, RPL3, RPL31, RPL34, RPL35, RPL35A, RPL37A, RPL38, RPL4, RPL5, RPL6, RPL7, RPL7A, RPL8, RPL9, RPLP0, RPLP1, RPLP2, RPN1, RPN2, RPRD1A, RPRD1B, RPRD2, RPS10, RPS11, RPS12, RPS13, RPS14, RPS15A, RPS16, RPS17, RPS18, RPS19, RPS2, RPS20, RPS23, RPS24, RPS25, RPS26, RPS28, RPS29, RPS3, RPS3A, RPS4X, RPS5, RPS6, RPS7, RPS8, RPS9, RPSA, RRBP1, RRP1B, RRP9, RRS1, RSL1D1, RSRC2, RTCB, RTRAF, RUVBL2, SAFB, SAFB2, SART1, SCAF11, SCAF4, SDHA, SELENBP1, SERBP1, SERPINC1, SETSIP, SF1, SF3A1, SF3A3, SF3B1, SF3B2, SF3B3, SF3B4, SF3B6, SFPQ, SHMT2, SKP1, SLC1A5, SLC25A11, SLC25A3, SLC25A4, SLC25A5, SLC25A6, SLC3A2, SLC7A5, SMARCA2, SMARCA4, SMARCA5, SMARCB1, SMARCC1, SMARCC2, SMARCD2, SMARCE1, SMC1A, SMC3, SMCHD1, SMU1, SND1, SNRNP200, SNRNP40, SNRNP70, SNRPA1, SNRPB, SNRPB2, SNRPD2, SNRPD3, SNRPE, SNU13, SNW1, SOD1, SON, SPTAN1, SRP14, SRP72, SRPRB, SRRM1, SRRT, SRSF1, SRSF10, SRSF11, SRSF2, SRSF3, SRSF4, SRSF5, SRSF6, SRSF7, SRSF9, SSB, SSBP1, SSR4, SSRP1, STAU1, STAU2, STRAP, STRBP, SUB1, SUPT16H, SYNCRIP, TAF15, TAGLN2, TARDBP, TARS2, TBL3, TCOF1, TCP1, TECR, TENT4B, TFG, THOC2, THOC6, THRAP3, TIAL1, TIMM50, TKT, TMPO, TOMM20, TOMM34, TPI1, TPM2, TPM3, TRA2B, TRIM21, TRIM25, TRIM28, TSLIG3A, TUBA1A, TUBA1B, TUBB, TUBB1, TUBB2A, TUBB4B, TUFM, TXN, U2AF1, U2AF2, U2SURP, UBA52, UCHL1, UPF1, UQCRC2, USP10, USP7, UTP14A, UTP18, VAPA, VCP, VDAC1, VDAC2, VIM, VIRMA, WDR77, WDR82, WTAP, XRCC5, XRCC6, YBX1, YBX3, YLPM1, YTHDC1, YWHAB, YWHAE, YWHAQ, YWHAZ, ZC3H18, ZFC3H1, ZFR, ZNF140, ZNF326, ZNF331, ZNF638, ZRANB2

Column: 41467_2019_13842_MOESM4_ESM.xlsx-Sheet1-Unnamed_24
Caption: and identify representative cellular models of C1 (Supplementary Fig. 4a). The results revealed that Colo3**2**  Supplementary Data 2
Genes (388): ACTA2, ACTB, ACTL6A, ADPRS, AHCY, AIFM1, ALDH18A1, ALDH1B1, ALDH1L1, ALDH2, ALDOA, ALYREF, ANP32A, ANP32E, ANXA2, APCS, APEX1, ASPH, ATP1A1, ATP2A2, ATP2B1, ATP5F1A, ATP5F1B, ATP5F1C, ATP5PB, BCLAF1, BSG, C18orf63, CADM1, CANX, CAPZA1, CARMIL3, CAT, CCT6A, CD276, CDC42, CEND1, CEP85L, CFL1, CHCHD3, CHD3, CKAP4, CLTC, COL1A1, COL1A2, COX5B, COX6C, CS, CSF1R, CSNK2A2, CUTA, DAZAP1, DDOST, DDR1, DDX17, DDX21, DDX39B, DDX3X, DDX3Y, DDX5, DES, DHX15, DHX9, DLD, DLST, EDF1, EEF1A1, EEF1B2, EEF1G, EEF2, EFTUD2, EIF4A1, EIF4A3, EIF4B, EIF6, ELAVL1, EMD, ENO1, ENSA, EPB41, EPB41L2, ETFA, EWSR1, FASN, FAU, FBL, FGD6, FH, FKBP4, FLNA, FUBP1, FUS, GAPDH, GDI2, GGCT, GLUD1, GNB1, GPI, GSTM2, GSTP1, H1-1, H1-10, H1-2, H1-5, H2AC1, H2AC4, H2AZ2, H2BC1, H2BC3, H3-4, H4C1, HACD3, HADHA, HCK, HDGF, HLA-A, HNRNPA0, HNRNPA1, HNRNPA1L2, HNRNPA2B1, HNRNPA3, HNRNPAB, HNRNPC, HNRNPCL3, HNRNPD, HNRNPDL, HNRNPF, HNRNPH1, HNRNPH3, HNRNPK, HNRNPL, HNRNPM, HNRNPR, HNRNPU, HSD17B10, HSP90AA1, HSP90AB1, HSP90B1, HSPA1A, HSPA1L, HSPA2, HSPA5, HSPA8, HSPA9, HSPB1, HSPD1, HSPE1, HYOU1, IFIT3, IGFBP3, IGLL5, ILF2, ILF3, IMMT, INA, ITCH, ITGA2, ITGB1, JCHAIN, KHDRBS1, KHSRP, KPNB1, LDHA, LDHB, LIMK2, LMAN2, LMNA, LMNB1, LONP1, LRPPRC, LTF, LYZ, MARCKS, MATR3, MDH1, MDH2, MS4A1, MT-CO2, MT-CO3, MTDH, MYH10, MYH9, MYL6B, MYO1D, MYOD1, NIN, NONO, NOP2, NPM1, NUCLEOLIN, NUDT21, NUP210, P4HB, PA2G4, PABPC1, PARK7, PARP1, PBRM1, PCBP1, PCBP2, PCNA, PDAP1, PDE11A, PDIA3, PDIA6, PEBP1, PFKP, PFN1, PGAM5, PGK1, PGRMC2, PHB1, PHB2, PHGDH, PIP, PKM, PMS2, PPARD, PPBP, PPIA, PPIAL4A, PPIB, PRDX1, PRDX2, PRDX5, PRDX6, PRKCSH, PRKDC, PRMT5, PRPF19, PRPH, PRSS3, PTBP1, PTGES3, PTK2, PTPRH, PUF60, RAB10, RAB1A, RAB7A, RABEP2, RACK1, RAD1, RALY, RAN, RANBP1, RAP1A, RBBP4, RBM39, RBMX, RCC2, RGN, RPL11, RPL12, RPL13, RPL14, RPL18, RPL19, RPL23, RPL23A, RPL24, RPL26L1, RPL28, RPL29, RPL3, RPL31, RPL34, RPL35A, RPL4, RPL7, RPL7A, RPL8, RPL9, RPLP0, RPLP1, RPLP2, RPN1, RPN2, RPS11, RPS14, RPS15A, RPS16, RPS17, RPS18, RPS19, RPS2, RPS20, RPS24, RPS26, RPS29, RPS3, RPS3A, RPS4X, RPS5, RPS6, RPS7, RPS8, RPS9, RPSA, RRAGC, RSRC2, RTCB, SCGB1D2, SELENBP1, SERBP1, SERPINA1, SERPINA3, SERPINC1, SETSIP, SF3A1, SF3B1, SF3B2, SF3B3, SFPQ, SLC16A1, SLC16A3, SLC1A5, SLC25A3, SLC25A5, SLC3A2, SLC7A5, SMU1, SNRNP200, SNRPB, SNRPB2, SNRPD3, SNRPE, SNRPF, SOD1, SRBD1, SRP72, SRPRB, SRSF1, SRSF2, SRSF3, SRSF4, SRSF5, SRSF7, SRSF9, SSB, SSR4, STMN1, SYNCRIP, TAGLN2, TARDBP, TBCA, TBR1, TF, THRAP3, TKT, TMPO, TPM2, TPM3, TPM4, TRA2B, TUBA1A, TUBA1B, TUBB, TUBB2A, TUBB4B, TUFM, TXN, U2AF2, UBA1, UBA52, UBAP2L, UBE2N, UCHL1, UQCRB, UQCRC1, UQCRC2, VAPB, VCP, VDAC1, VDAC2, VIM, XRCC5, XRCC6, YBX1, YWHAB, YWHAE, YWHAG, YWHAQ, YWHAZ, ZMYM3, ZNF417, ZRANB2, ZSCAN22

Column: 41467_2019_13842_MOESM4_ESM.xlsx-Sheet1-Unnamed_29
Caption: and identify representative cellular models of C1 (Supplementary Fig. 4a). The results revealed that Colo3**2**  Supplementary Data 2
Genes (657): AARS1, ABCF1, ACIN1, ACR, ACTA2, ACTB, ACTL6A, ADAR, ADD1, ADNP, AIFM1, ALDH1B1, ALDOA, ALK, ALYREF, ANP32E, ANXA2, AP2A1, APCS, ARF1, ARGLU1, ARID1A, ARL6IP4, ASPH, ATAD3A, ATP1A1, ATP2A1, ATP2A2, ATP5F1A, ATP5F1B, ATP5F1C, ATXN2L, BCAS2, BCL9, BCLAF1, BLMH, BMS1, BOP1, BRD7, BRDT, BRIX1, BSG, BUB3, C18orf63, C1QBP, C4A, CAD, CANX, CAPRIN1, CAPZA1, CAPZB, CASP8AP2, CAT, CBX3, CCDC59, CCM2, CCT4, CCT8, CDC5L, CDC73, CDK11A, CDX2, CEBPZ, CEP170, CEP97, CFL1, CHCHD3, CHD3, CHD4, CHERP, CHLSN, CKAP4, CLTC, CNGB3, CORO1C, CPSF1, CPSF6, CPSF7, CSDE1, CSF1R, CSTF3, CTCF, CTCFL, CTNND2, DARS1, DBN1, DDR1, DDX1, DDX17, DDX18, DDX21, DDX23, DDX24, DDX27, DDX39B, DDX3X, DDX3Y, DDX46, DDX47, DDX5, DDX50, DDX54, DHX15, DHX30, DHX36, DHX37, DHX9, DIDO1, DKC1, DLST, DNAJA2, DNAJC13, DRG1, EBNA1BP2, EEF1A1, EEF1B2, EEF1D, EEF1G, EEF2, EFTUD2, EHMT1, EIF2AK2, EIF2S3B, EIF3H, EIF3I, EIF4A1, EIF4A3, EIF4B, EIF5A, EIF5B, ELAVL1, ELAVL2, EMD, ENO1, EPB41L2, EPRS1, ERH, EWSR1, EXOSC10, EXOSC2, EXOSC3, EXOSC8, EXOSC9, FAM120A, FASN, FAU, FBL, FBXO39, FHL1, FIMP1, FIP1L1, FLNA, FMR1, FTSJ3, FUBP1, FUS, FXR1, FXR2, G3BP2, GAPDH, GAR1, GATAD2A, GCNT2, GEMIN5, GFAP, GNB1, GNL3, GOLGA2, GRSF1, GSTM2, GTF3C1, GTF3C2, GTF3C4, GTF3C5, GTF3C6, GTPBP1, GTPBP4, H1-0, H1-1, H1-10, H1-2, H1-5, H2AC1, H2AC21, H2AC4, H2AZ2, H2BC1, H2BC3, H3-4, H4C1, HACD3, HCK, HDAC1, HDGFL2, HNRNPA0, HNRNPA1, HNRNPA1L2, HNRNPA2B1, HNRNPA3, HNRNPAB, HNRNPC, HNRNPCL3, HNRNPD, HNRNPDL, HNRNPF, HNRNPH1, HNRNPH2, HNRNPH3, HNRNPK, HNRNPL, HNRNPLL, HNRNPM, HNRNPR, HNRNPU, HNRNPUL1, HNRNPUL2, HP1BP3, HPX, HSP90AA1, HSP90AB1, HSP90B1, HSPA1A, HSPA1L, HSPA2, HSPA5, HSPA8, HSPA9, HSPB1, HSPD1, HYOU1, IGF2BP1, IGF2BP3, ILF2, ILF3, IMMT, INA, ISG20L2, ITPR2, KCTD3, KDM1A, KHSRP, KIF21A, KIF2A, KPNA2, KTN1, LARP1, LDHA, LDHB, LIMA1, LMNB1, LRPPRC, LTF, LUC7L, LUC7L2, LUC7L3, LYAR, LYZ, LZTR1, MACROH2A1, MAD1L1, MAD2L1, MAGED2, MAK16, MAP4, MARCKS, MATR3, MBD3, MCM4, MCM7, MED1, MED12, MED14, MED16, MED17, MED24, MED4, MFAP1, MOV10, MRM3, MRPL11, MRPL54, MRPS27, MRTO4, MS4A1, MSH6, MT-CO2, MTDH, MTHFD1, MTREX, MYBBP1A, MYEF2, MYH10, MYH11, MYH9, MYL12A, MYL6, MYL6B, MYO1A, MYO1B, MYO1C, MYO1D, N4BP2L2, NAT10, NCBP1, NCBP2, NIFK, NKRF, NMNAT1, NOL6, NOLC1, NONO, NOP2, NOP56, NOP58, NPM1, NUCLEOLIN, NUDT21, NUMA1, NUP210, OR5K1, PA2G4, PABPC1, PABPC4, PABPC4L, PABPN1, PAMR1, PARP1, PAXBP1, PBRM1, PCBP1, PCBP2, PCNA, PCNT, PDCD11, PDE11A, PDIA3, PDIA6, PFKM, PFKP, PFN1, PGAM5, PGRMC2, PHB2, PHGDH, PIP, PKM, PKP2, PKP4, PNN, POGZ, POLDIP3, POLR1G, POLR2A, POLR2B, POLR2C, POLR2E, POLR2H, POLR2I, POP1, PPARD, PPBP, PPIA, PPIAL4A, PPIH, PPP1CC, PPP1R10, PQBP1, PRDX1, PRDX2, PRDX5, PRKDC, PRMT5, PRP4K, PRPF19, PRPF3, PRPF4, PRPF40A, PRPF6, PRPF8, PRRC2A, PRSS3, PSIP1, PSKH1, PSPC1, PTBP1, PTCD3, PTPN20, PTPRH, PUF60, PYGO1, PYGO2, RAB1A, RABEP2, RACK1, RAD1, RALY, RAN, RANBP2, RAP1A, RBBP4, RBBP6, RBM10, RBM14, RBM15, RBM17, RBM22, RBM25, RBM27, RBM28, RBM39, RBM4B, RBM8A, RBMX, RBMXL1, RCC2, RIF1, RNPS1, RPL10, RPL10A, RPL11, RPL12, RPL13, RPL13A, RPL14, RPL15, RPL17, RPL18, RPL18A, RPL19, RPL21, RPL22, RPL23, RPL23A, RPL24, RPL26, RPL26L1, RPL27, RPL27A, RPL28, RPL29, RPL3, RPL31, RPL34, RPL35, RPL35A, RPL36A, RPL37A, RPL4, RPL5, RPL6, RPL7, RPL7A, RPL8, RPL9, RPLP0, RPLP1, RPLP2, RPN1, RPN2, RPRD1A, RPRD1B, RPRD2, RPS10, RPS11, RPS12, RPS13, RPS14, RPS15A, RPS16, RPS17, RPS18, RPS19, RPS2, RPS20, RPS24, RPS25, RPS26, RPS27, RPS28, RPS29, RPS3, RPS3A, RPS4X, RPS5, RPS6, RPS7, RPS8, RPS9, RPSA, RRAGC, RRBP1, RRP12, RRP1B, RRP9, RRS1, RSL1D1, RSRC1, RSRC2, RTCB, RUVBL1, RUVBL2, SAFB, SAFB2, SART1, SCAF11, SCAF4, SCAF8, SDHA, SEC63, SELENBP1, SENP3, SERBP1, SERPINC1, SF1, SF3A1, SF3A3, SF3B1, SF3B2, SF3B3, SF3B4, SF3B5, SFPQ, SFSWAP, SHKBP1, SKP1, SLC25A11, SLC25A3, SLC25A5, SLC3A2, SLTM, SMARCA2, SMARCA4, SMARCA5, SMARCB1, SMARCC1, SMARCC2, SMARCD1, SMARCD2, SMARCE1, SMC1A, SMC3, SMCHD1, SMU1, SND1, SNRNP200, SNRNP40, SNRNP70, SNRPA1, SNRPB, SNRPB2, SNRPD2, SNRPD3, SNRPE, SNRPF, SNU13, SNW1, SOD1, SON, SPTAN1, SPTBN2, SRP14, SRP72, SRRM1, SRRM2, SRRT, SRSF1, SRSF10, SRSF2, SRSF3, SRSF4, SRSF5, SRSF6, SRSF7, SRSF9, SSB, SSRP1, STAU1, STON2, STRAP, STRBP, SUB1, SUPT16H, SYNCRIP, TAF15, TARDBP, TARS2, TBC1D10C, TBL3, TBR1, TCOF1, TCP1, TFG, THOC1, THOC2, THOC6, THRAP3, TIMM50, TMPO, TOP2A, TOP2B, TOX3, TPX2, TRA2A, TRA2B, TRIM21, TRIM25, TRIM28, TTR, TUBA1A, TUBB, TUBB1, TUBB2A, TUBB4B, TUFM, TXN, U2AF1, U2AF2, U2SURP, UBA52, UPF1, UQCRC2, USP10, USP7, UTP14A, VAPA, VAPB, VARS1, VCP, VDAC2, VIM, WDR18, WDR3, WDR33, WDR36, WDR77, WDR82, WTAP, XRCC5, XRCC6, YBX1, YBX3, YLPM1, YTHDC1, YTHDF2, YWHAE, YWHAQ, ZC3H11A, ZC3H13, ZC3H18, ZFR, ZNF140, ZNF207, ZNF326, ZNF512, ZNF638, ZNF687, ZRANB2
